Paper: PMC6513962
Gene lists read by software from the paper's tables and supplementary files (Rummagene). Names were converted to human gene symbols, whatever the organism studied; row order is not kept.

Column: fnagi-11-00101.nxml--Gene
Caption: dysregulated partners. We found that many dysregulated gene pairs had improved clinical association (see **Table 2**)  The association of dysregulated genes with the cognitive test scoresGene2APLP2PPP2CARTN3FAT1SLC1A2PRUNE2ARFGEF2CDS2KCNA1RBMX2
Genes (68): VDAC1 EID1 TAGLN3 PSAP UQCR10 AMPH BECN1 SCN1A GABRA3 CSMD1 CHRM2 CHMP5 EBP PDSS1 GABRB2 UCHL1 VSNL1 DOCK3 SUCLA2 SREK1IP1 AFF1 ARID1B HECW1 VAT1L PHF1 APBA1 LEMD2 NEDD4 RAN SYNJ1 THOP1 PSENEN FRMD6 RTN3 APLP2 ARHGAP20 INPP5D APP GRM8 PPARA CHL1 AKT1S1 LRP1 PGAM1 CHRM4 SERPINI1 YWHAB PPIA GAS7 GABRG3 PAK1 GABRG2 PRKCE UBQLN1 MAP1B STAT3 GAPDH PRKACB CCDC134 CNTNAP2 STX2 CLU SLC1A2 PRNP PHYHD1 PFDN2 TGFBR2 GSTO1

Column: fnagi-11-00101.nxml--Unnamed_0
Genes (13): SDC2 SLC1A2 RPS19 PRKCE RALGPS1 SUCLA2 SLC35F1 SLC15A2 GPRC5B APP NOTCH2 PRKACB SYNJ1

Column: fnagi-11-00101.nxml--Unnamed_1
Genes (10): PPP2CA KCNA1 RBMX2 ARFGEF2 CDS2 SLC1A2 PRUNE2 APLP2 RTN3 FAT1

Column: Table_4.XLSX-changes-gene1
Caption: 50 partners; and (2) to be differentially expressed in AD (p < 0.01, see **Table S4**)  The differentially expressed genes in AD patients  Click here for additional data file
Genes (883): NTRK2 MOAP1 GASK1A IFT70A IL1RAPL2 MAP2 AXIN1 PHETA1 GRIK4 HS6ST3 PARP4 GOLGA4 OMG ZDHHC18 BRINP3 LRRN3 KIF5A ADO KCND2 CD109 STK11 SERINC1 SSH3 S100A13 SLC1A2 USP9X HNRNPK NAGK BNIP3 PDGFRB COMMD5 PBXIP1 PHLDA3 EFCAB14 STARD10 RPS19 CCDC47 EEF1G RCHY1 UTP3 PTCH1 YAP1 DOCK2 NCOA3 PDS5B BLTP1 GLP1R GFM1 CX3CR1 PRUNE2 KLHL7 PRNP HMGCLL1 CKAP5 LAMC1 DDX49 NMNAT2 SLC35F1 C3orf80 TCOF1 GALNT13 LRIG1 GSTCD ZNF814 BEX1 IER2 SLCO2B1 HIPK1 ERAP1 TAGLN3 MCRIP2 RPL27A KCTD16 COPS4 ARRB1 CXCR6 DOCK9 EIF4G1 WLS S1PR3 DDR2 PLCXD2 HYLS1 DDX39A RFTN2 GMNC SLC6A7 RBBP9 MAP1B KCNT2 B3GALNT1 ZFYVE19 RNPEP PCNX2 KCNJ6 PXK NAV2 SMAD1 ASB16 SPECC1 TJP2 THRA PIK3C2B ECM2 CACNG2 STXBP5L STAT3 ARF4 CAMLG PIKFYVE XRCC5 KCNIP1 GNS MRNIP CKAP2 DOCK7 SEL1L ME1 UQCRFS1 ORC3 SNPH GATD1 KLF3 GPR75 NTN3 CSGALNACT1 CD55 SRF ENDOD1 ZBTB17 MTCH2 SSNA1 SCRN1 MOB2 SHC3 CIB1 SIRT7 ELAVL3 APLP2 AUP1 IFNA21 SEPHS2 AP1G1 CCNT1 PJA2 AGO2 YWHAB MYO5A EIF4EBP2 CHMP2B ATE1 SLC15A2 ACTMAP NSMF GMEB2 RHBDL1 SATB1 ACSS3 FAM50A SERP2 MEGF10 INPP5D CGNL1 WDR17 PARG WASF3 DENND11 TEKT1 ASAH1 RTN3 WEE1 BTF3L4 MTMR3 XRCC4 MRPL13 KPNA2 AXL TLCD5 STX12 TMTC1 TRPV1 LAMA2 RPL8 TMEM39B TOX LANCL1 ARID1A EIF3B GPAT4 ATF4 MAIP1 CTDNEP1 NDUFS4 NR1D2 RPE NOVA1 ZFPM1 RGS7BP PVALB FAM91A1 GABARAP MIER2 LDHB MCFD2 TMEM178A CTTNBP2NL ASTN1 SLC8A1 DYNC1LI1 GLO1 PPIA PAK1 AHNAK IFT70B NCALD TGIF1 HLA-E RNF220 DRAXIN TXNDC11 PLRG1 SLCO4C1 UBE2M FASTK CDC73 BPTF MAP1A PIP4K2C CCDC190 SMCR8 FAM234A NME7 EIF3A SDC2 VDAC2 PELI2 ASPH LPCAT3 ATAD1 TANGO6 FRMD6 SETD1A PURA UBE2H RBSN HSPA13 THSD4 LPIN2 SQSTM1 UTRN CIRSR TRUB1 FAM228B CRTC2 BEX5 EP300 CHTF8 BNIP3L HTR4 SORD ARHGAP42 HACD3 CCDC34 LUZP2 DPP9 ATXN2L NDUFA3 SERPINI1 GABRG2 ALKBH2 ASXL2 SERF2 BICRAL NARS1 FBLN2 MAGEE2 PCDHGA10 CTNND2 TGFBR2 DENND1C BRMS1 SH3GL1 RBMX2 MYORG DLD TEX29 MRPL15 ADGRV1 ADRA1A TRAPPC10 VWA8 PIM3 PEX19 IL33 ZMYND19 MRPL38 ARMH3 CXXC1 HEG1 ARHGAP35 SNRPF SLC6A17 ADD3 KAT8 RGL1 UEVLD VPS37B RPS8 PCDHGA11 KCNMB4 MTOR PSD2 ZFP1 SLC7A11 GIT1 COX7A1 PYROXD1 FKBP15 SPARCL1 LEPROT MGAT4B ECHDC1 CDKN1B LCMT1 GHITM SPINDOC POT1 PPME1 APP ZNF521 LTO1 RYR3 FN1 GRAMD2B ZFPM2 PHYHIPL MAZ UNC13C DGAT1 TET1 CDC42EP4 WARS2 LRP4 MSI2 PSMD12 EPM2AIP1 PRPF8 DPP8 RACK1 NELL1 PID1 TRIP12 SRA1 CAPN2 FSD1 SH3D19 ATXN10 PCDHGB6 NSF IGF2R ELOF1 RAB6A ATP6AP2 RTN1 CERK ITGB8 TRMT112 DUSP16 JPT1 TP53BP2 PPP3CA FTO HS6ST2 PEX5 ESRRG SLC30A1 ARHGAP20 KANK2 RPL13A F10 GNG12 ZNF444 JAK1 CTDSPL MED19 ENHO ATP6V1G2 PPIB PCDHAC1 STAT1 GNA13 HEXIM2 COX6B1 IFT81 SULT1C4 AXIN2 MAML2 ATG4B AHCYL2 WDFY3 ZNF394 RPLP2 HERC3 ANKRD13D RBM43 APOOL CLPX ZHX3 AGTRAP MTX3 ZNF627 SEC24B SMARCC2 QARS1 AGPAT3 ACADSB LONP2 SEMA3D NLGN4X NCKAP5L ELF1 ATG16L2 RAPGEF4 RANBP3L COL25A1 NBN PLEKHA7 PRKAR1A TMCO6 ATP13A4 ACTR2 DLC1 PRPF38B PRKACB RAB26 PTOV1 VWCE SURF2 DLGAP1 EPS8 EGFL7 TPP1 ABCE1 MAFK REEP6 SIK2 TMA7 TMEM106B RPS9 RNF208 PDLIM5 FBF1 ZMAT5 TSPYL4 ABCD2 RALGPS1 HUWE1 SYT11 SALL2 NACC2 TPRA1 MAF1 ANKRD11 ACTN4 NOTCH1 NFKBID CDH11 DVL1 INO80E ARL1 AMOT ZFP92 NDUFS3 TM2D2 PLPP3 PDCD1LG2 CREG1 HLTF RAB39A DDX3X YME1L1 NCOR1 RAN SMG8 PRKCA NDUFB1 WDR44 ZMYM4 USP6NL PCDHGB7 ANKRD18B ZNF641 PSMC2 FURIN IMMT CTNND1 MMUT IL1RAP RAB18 KRI1 PRDM10 ATP5MJ PCDHGC3 ODAD3 FRMPD3 RGL2 PAQR8 PEAK1 RXYLT1 PRTG RTL8A CDK12 SLC25A46 KHDRBS3 HGFAC LGR4 NOC2L LIFR TLR4 PTPRT FSTL1 KCNA1 TMEM120A NLRP2B PPT1 PICK1 UBQLN1 MASP1 ABCA1 GPC3 LHFPL6 SETD7 RPLP0 NIM1K ZNF675 LRRC75B PARP1 MEGF9 MERTK TIMP3 ZBTB5 CNTNAP2 BTBD1 CCDC120 TMEM150A C1orf35 CARMIL2 BOLA2B NEFH ZCCHC17 PINLYP RPL36 S1PR1 UQCC2 PUS1 ZNF688 TRRAP NHSL1 PLEKHH2 DGUOK SAP30BP PFDN2 CSF3R FXYD7 SLC25A28 CELF5 TPRN MCC GPRC5B SMG9 ARHGAP21 CBL RPS10 PDE4B CNOT3 NR2C2 NDUFA1 AKAP6 ATP5PB LEO1 EMB FKBP2 TMEM64 SLC51B ARHGEF6 ANTXR1 ARPC5L MBD3 SNRNP27 HIGD1A HRK FYCO1 SHANK2 AUTS2 FBRS OXR1 ID2 PSMD4 MRPL42 SGPP2 ACAT1 GLIS3 PCDHGC5 ALG8 LRP1 MTARC1 CD302 KDM3B HDLBP ASXL1 PNMA1 EGFR PDZRN4 CHRM4 AMPH AZI2 EEF1D RELL1 GABRG1 B3GAT3 MIIP ANXA9 HCN1 MRPL33 BCAR3 KCND3 RRM1 COG6 ADCY8 ACSL3 NHLRC2 MAL2 DAG1 AMOTL1 AFF1 CDKL2 OTOGL TOR1AIP1 MOSMO PIGK NRG1 ING5 TMEM47 APPL2 PIAS4 ISY1 CCDC9 TMEM135 GPHRB KIFBP AZIN1 ABCC4 GDI2 PCDHA11 DNAJC13 ZNF804B ZKSCAN4 BRCC3 GABRG3 DLAT WWC1 PDIA2 ZNF483 NUP133 TEAD1 EDC3 FAM229A TBC1D5 SUCLA2 ITPR2 NBR1 MINAR1 RNF182 CTNNB1 ABAT ANKFY1 CNOT1 SCG3 DCTN6 NAB1 RPL35 RAB12 APCDD1 ERG28 CRBN KIRREL1 CHST12 ZNF423 TET2 NDST3 CORO1C SLC41A1 RRAGB IARS1 TGOLN2 FIP1L1 YEATS4 ZNF287 DDX39B SASH1 SCRN3 ZBTB38 IFNAR1 CLN8 ABCF1 BMPER PLAC8L1 LMNB2 ENTR1 PAXX CPT1B ACP1 ZNF768 TPI1 VBP1 EIF4G2 GBP1 ZCCHC7 RREB1 CARF TAF9B CLCC1 DLG5 CLSTN2 PCSK1 NAP1L4 WRAP53 TPMT SLIRP SCAND3 SFT2D2 MYRIP GGCX TMBIM6 GPR107 DARS2 INPP5J MORF4L1 CMTM4 FAM89B PCDHAC2 BMP1 BRAF ROMO1 RNPEPL1 GOLM1 GOLIM4 ERLIN2 DCHS1 CCSER1 GPAM RFX5 UVRAG SOHLH1 STAC3 ABCB1 PLSCR4 PDP1 AGGF1 HRH2 ECHDC2 LNPK PRKCE NKRF DIRAS2 IGFBP5 PTPRZ1 ADCYAP1R1 KLHL11 SLC6A5 PFKM CLDN15 UQCRC2 MRPL27 PCDH18 SPIN3 NUP98 ADAM9 CCNL2 GJA1 BORCS8 GABRA3 CHL1 AKT1S1 TRAK1 SRP54 TMEM216 RGP1 BRD3 UGP2 ERH CPNE1 GADD45GIP1 NDNF DOCK11 AGAP3 CBX5 NFKBIB MARK2 TNS3 ERGIC3 SEMA3E HTR1F BRD10 PSENEN RBL2 FASTKD2 VDAC1 NEUROD6 MACF1 KHDRBS1 CAPN15 TMEM123 ANKRD29 NEUROD2 RIN2 GSTO1 ARID1B DVL3 ANO6 TAF10 FTL ADGRA3 RPL27 ZFTRAF1 GTF2B SELENBP1 LAMTOR4 RCN2 KCNA3 CUL5 DOCK3 NOTCH2 TIGD5 C6orf120 ZNF524 DIO1 SKP1 VAT1L LRP10 CFAP418 LEMD2 PPARA MSL1 BMPR1B SYNJ1 HCFC1R1 COPS8 PFKFB3 ANXA5 PTPRB COPG2 DCK INAFM2 TMEM214 ZNF597 TMEM237 PTPRM NSD1 SUPV3L1 PGK1 CEP76 RPS27 STRN RTL6 CUL4B PPM1E AP3S2 RAB5A PGAM1 SLFN11 KLHL9 TRMT5 SNTB1 KCNA2 SNX19 NKIRAS1 MFSD8 GLB1L3 PHC3 HDAC8 GRM8 BRD4

Column: Table_4.XLSX-changes-gene2
Caption: 50 partners; and (2) to be differentially expressed in AD (p < 0.01, see **Table S4**)  The differentially expressed genes in AD patients  Click here for additional data file
Genes (660): VPS29 RTN1 CTNNA1 PNPO CBX5 GSTO1 SERBP1 CLSTN2 NDUFS1 PFDN2 CDC42EP4 CCDC47 ATP1A2 OXR1 SEMA3D SLC25A39 ZNF410 RBL2 CCNB1IP1 ATP6V1E1 FLI1 FSD1 RGL1 SUPV3L1 HMCN1 GRAMD1A JPT1 MAP2K3 SERGEF ARHGAP17 CDH18 NAB1 LEPROTL1 RANBP3 HUWE1 SCG3 CLGN TRPC5 PPARA GLMN SLC22A9 IFNA21 PRRC2C CXCR6 SLC1A3 YAP1 SALL2 TANC1 DVL1 TSPAN6 RGP1 NCALD CALY ZCWPW1 CABP4 CDH20 PPT1 STAU2 SYT11 GDAP1L1 RPS8 KDM3A PPP2R2C GUCY1A1 SLC16A2 MOAP1 ARMH3 LEMD2 ELMOD3 SLC30A9 VAT1 AZI2 C18orf21 SOS1 SS18L1 OXCT1 NOP58 HDLBP MTMR3 RAD23B FBLN1 CLPX TAGLN3 JAK1 SYNPO2 MFAP3 VTA1 DOCK9 FTL APLP2 SLC4A4 SLC35F1 SLC6A7 RNF34 KIF11 CYB5R3 FLRT3 ROMO1 KCNJ3 ATP11B DAP DLG5 TBC1D22B DIDO1 DNAJB9 CDH11 COBLL1 GLI3 DCTN6 HHAT ZFP92 AK1 POP5 KDELR1 ADCY8 DHRS12 GPAT4 TNR GMNC AP1S1 MRTO4 NOP53 ORC4 PTGR1 VPS37B MAP1A CBL TEP1 ASXL1 LAMC1 SGPP2 SEMA3E POLR3H TRPM3 NAGK JUND CHRM4 NNT ANXA9 TRAPPC10 SNRNP27 GIT1 MATR3 ADD1 STK11 CC2D1B CNTNAP2 TTC9 UTP18 DIRAS2 PROKR2 ADCY2 KLF6 ATP10D RASL11B C1orf21 PRUNE2 ITGB5 EIF4B CHDH NRCAM HEPH MAP1B WASF2 ANKFY1 SH3D19 EIF4G1 ATP5PB KIF3C TNS1 SLMAP ENPP5 GLP1R CLDN18 CCND2 DGUOK MAP2 PPP3CA DDR2 RPL18 TBL1X CHL1 NT5C1A KCNMB4 CREBBP WASF3 PCNX2 AMOTL1 SNX25 TM2D2 FAAH2 ACSBG2 FRMD6 CBLL1 TAF11 SERPINI1 COX7A2L BOD1L1 IMMP1L PTPN21 WWC3 PIAS4 TMEM219 SCRN3 ACSBG1 DHRS7 DCBLD1 WWC1 RASSF3 SERINC1 STAM DNMT1 CSDE1 TFB2M RRAGB MASP1 MMP14 ORC6 PPP2CA RFXANK SNX19 TMEM178A PGAM1 CTNND2 STAMBPL1 METRN PAK1 BLTP2 PCDH11X BCKDHB TMCO6 PDCD10 ZMAT5 DOCK3 CLTC STAT1 OMG CBY1 ITCH ARPC5L SLC51B KLF7 ZNF423 POLA2 RPL13A ZHX3 GPC4 SHC3 SLC25A40 FAM168A OBI1 DCN SYNJ1 GLCCI1 ASTN1 ACSL3 CARS2 TLN1 DNAJC13 SLIRP UQCRC2 EIF2B4 PRKACB RAN SYT2 RAB26 UTP3 ASXL2 EIF3A CDH10 FAT1 COX5A APP PEBP1 COQ3 SLC35F3 BAZ1B PLEKHA7 RELCH CYBRD1 CDC14A NFE2L1 CUTC CLCC1 SPARCL1 KLHL7 CD81 RFX5 CDC25B RPL36 FKBP15 BEX1 PAIP2 TGFB2 SNX1 GASK1B SLITRK3 XK PGK1 USP6NL WDR47 PITHD1 NDNF SRCAP GABRG3 SLC25A5 WDR37 RHBDL1 ERMP1 FGF9 ENO2 FRMPD3 RALYL APBA3 CHRDL1 NDUFB1 GLB1L3 NTN1 TIMP2 CTNNB1 UNC79 UNC13C KIF2A NOTCH1 GPR75 WDR12 MRPL27 IGF2R TGOLN2 FBXO21 YY1 NEFH INPP5D COX16 MRPL3 GCK BOLA2B YWHAZ DUSP16 ALG8 HCN1 NAPG PFKFB3 TMTC1 PIK3C2A NME7 TRPC4 RAPGEF4 MRPS15 SLITRK4 SMPX RAPGEF2 AHNAK ZNF532 PIP4K2C LTBP1 BMP7 SLCO2B1 CYP20A1 PSMD4 MARK3 NHSL1 CCDC134 NPFFR2 CDS2 ADGRF5 HNMT DMXL2 PTPRZ1 BTBD3 HSPB8 CHD8 THRA CAP2 SNTG1 RBM6 ZNF394 GRM8 CUL2 KHDRBS3 DPM1 NFYA HSPA8 CLVS1 GRIA2 MICU1 FN1 GADD45GIP1 RIN2 RNF175 ZMYND10 UBE2M ARFGEF2 PRKCA CSF3R ETNK1 ATP5MJ ATXN10 EZR SIK2 SS18L2 ARHGAP20 ZC3H13 PAFAH1B1 FGFR3 RIMS1 UTRN CGNL1 ADCYAP1R1 EVC CPT1A ATG16L1 SLC1A2 MOXD1 GABRG2 BNIP3 ID2 CD83 SLC16A10 SETD7 HIPK1 VCAN AMOT LPCAT3 ANTKMT FAM91A1 FYN ARHGEF10L CAPS MRPL35 PID1 SLC12A4 STAT3 GLS VPS50 INPP5K ALAS1 ZFAND3 EIF4G2 ST8SIA3 SLC7A1 C6orf62 ANTXR1 CST3 TPRN ITFG1 AP2S1 DAZAP1 MAIP1 SUCLA2 NKD1 ATAD1 GARS1 STRAP ZFP36L1 NPNT GPR107 RREB1 BRINP3 PRAM1 PDS5B NOTCH2 GPR108 EPDR1 UNC119B KDM3B IMMT TEX29 COPS4 GGCX CELF4 TGFBR2 RTN3 CDC73 NCOA3 GNA12 TMEM33 EP300 BAZ2B LRP1 RALBP1 EDF1 MKRN2 CTNND1 VDAC1 PIK3C2B PDHX TFG ADRA1A CHMP5 ERG28 ACTR6 RPS6KA1 WDR44 G3BP2 ABCE1 PON2 PKN1 PCMT1 GCN1 EIF2S1 ARRDC2 RBSN TDO2 TTC39C RNF19A AP3S2 DYNC1I1 ASNS EPB41L3 VPS41 WWTR1 AKAP6 ANKS1A KRAS KCNJ6 AMPH EPHB6 FUNDC1 HDAC8 NLGN4X BCL7C SPECC1 SCG5 SLC27A6 CERK ENTR1 METTL16 PHF1 NACC2 MYH9 TPI1 YIPF4 NSF AXIN2 ARF5 ATG16L2 LPIN2 CPEB3 RBMX2 DYNC1LI1 ANGEL1 UTP25 LRP6 PRTG IST1 CDK12 CIRSR GLRB CLTA MRPS35 MATN3 AP5M1 ANKMY2 MEGF9 DOCK7 FGD5 KLHL12 POLR3B PSMD10 CSGALNACT1 ME1 FBXO2 DIO1 NUDCD1 SLC25A14 MRNIP CRB2 MBTPS2 KCNA1 GNB1 PRKCE TNC EBP RNF10 SCRN1 TXNDC11 NSRP1 ZNF821 FRMPD2 EEF1D ZXDC NDUFAF5 CNTN1 PARP4 CASP6 FIP1L1 CLTB HEXIM2 MTMR7 ATP11A ST6GAL1 CCDC85A CIART EIF3B ZC3H8 ITPKB ZFHX3 SKP1 DNAJC6 SPG21 PDGFRB EIF4EBP2 DDX10 ARHGAP31 RNF213 IFNAR1 ECHDC2 TET2 ZNF641 CORO1C NELL1 DNAJC1 TANGO6 ENKD1 TMED10 DDX17 ABCB1 LAMB2 ACTR2 ABITRAM PRNP RAB5A ABHD14B GNS SORD GLG1 MYH3 NOVA1 ARSB KCTD9 NDUFA1 UBIAD1 VBP1 ARID1B FCGRT EIF4H HMGCS1 CSK KLHL1 PEX3 NDUFB8 OLFM3 BEND5 TREH HS3ST1 HRH2 DLD ARID1A TIMP3 VAT1L NAP1L4 SAMD12 HCFC1R1 HS6ST3 RDH5 PTPRB COX6B1 GABRA3 BEX3

Column: Table_4.XLSX-changes-gene1_1
Caption: 50 partners; and (2) to be differentially expressed in AD (p < 0.01, see **Table S4**)  The differentially expressed genes in AD patients  Click here for additional data file
Genes (881): RBSN DCK ZFPM2 TP53BP2 MORF4L1 PFKFB3 GPC3 PTPRM GLB1L3 AKT1S1 DLGAP1 RRAGB PDLIM5 NCALD BTF3L4 TJP2 GMEB2 PCDHGC5 ZNF483 PNMA1 TRAK1 MRPL38 ING5 SETD1A LONP2 ZMAT5 HS6ST3 LRP4 RAN RBBP9 SEPHS2 RPL13A CTTNBP2NL CERK DDX49 AXIN2 LRRC75B AGTRAP PURA STXBP5L SQSTM1 MCFD2 AUP1 NDNF RNPEPL1 FYCO1 JPT1 AGO2 CD55 KRI1 ATE1 CCDC190 NHSL1 PRKCE DYNC1LI1 NAV2 DGUOK PBXIP1 KCNT2 CTDSPL SMAD1 PRKACB TMEM47 SLC6A17 ZNF524 NMNAT2 PCDHGB6 RPS10 ZNF814 KDM3B CELF5 THSD4 PDIA2 ACSL3 UTRN FKBP2 GOLM1 SORD CX3CR1 PVALB CNTNAP2 BEX5 ERGIC3 PTOV1 TGFBR2 TET1 PARG INAFM2 TANGO6 MAGEE2 CTNND2 ACSS3 MEGF10 HCN1 GLP1R IFT70A MYO5A PARP4 CBL INPP5J LMNB2 STX12 SPARCL1 TLCD5 ZFTRAF1 TMCO6 DLD MOAP1 MTCH2 LEMD2 HMGCLL1 HIGD1A NDST3 PRPF8 GGCX PID1 MOB2 SERP2 CARF TPMT CDC73 TMEM39B PRNP BNIP3L NFKBIB BCAR3 BRD4 MSI2 RCHY1 EDC3 ZNF804B FASTK ASAH1 DOCK11 TIGD5 ITPR2 MEGF9 STAT1 SLC8A1 DCTN6 ATP6V1G2 BMPR1B ACADSB EPM2AIP1 FBRS BMPER PCDHAC2 PIKFYVE VWCE THRA PHYHIPL TPRA1 NCOA3 APCDD1 NAGK TMTC1 TRRAP TRMT5 DDR2 FAM234A FTL CPT1B TEAD1 SMG8 SLC1A2 LUZP2 C6orf120 ANKRD13D NELL1 EEF1G VDAC2 KLHL11 GALNT13 PDCD1LG2 EIF3A DDX39B S1PR1 SNTB1 SMCR8 ABCC4 MRPL42 NOVA1 CD302 ACP1 MFSD8 GNG12 CDKN1B COPS4 CREG1 GABRA3 ZKSCAN4 PHLDA3 RPS8 GRM8 LRIG1 ATG4B SLC6A7 NOTCH1 PICK1 RBM43 UEVLD ARPC5L AHCYL2 COL25A1 LNPK ANXA9 ATP13A4 CXXC1 RBL2 LRRN3 SPIN3 RAB12 ZBTB5 AXIN1 RTN3 ATF4 RPS9 WDR44 TMBIM6 CORO1C ASXL2 AMPH ADAM9 LEPROT RPL36 CHTF8 ATXN2L CLPX TM2D2 DUSP16 SUCLA2 FAM89B VWA8 NEUROD2 ZHX3 KCNA1 MCRIP2 PCDHGB7 ARL1 DLC1 ZNF627 AMOTL1 TMEM178A DRAXIN IMMT ZNF641 GABRG1 C3orf80 PPP3CA SATB1 INPP5D CCDC9 ARHGAP35 HYLS1 AZI2 SLIRP RHBDL1 GRAMD2B PSMD4 ARHGEF6 RAB6A SKP1 APOOL AP3S2 MINAR1 PFKM CCDC47 HSPA13 DCHS1 ARHGAP42 LPIN2 YWHAB PGAM1 AUTS2 EIF4EBP2 APPL2 PLEKHH2 GLO1 COG6 ARID1B CIRSR COX7A1 ERG28 MARK2 ZNF521 AKAP6 SIRT7 ECHDC1 ERLIN2 EMB ZCCHC7 CNOT3 RAB5A HDAC8 HIPK1 BRCC3 MBD3 ODAD3 PHETA1 SLC7A11 PIAS4 SLC51B UTP3 SNRPF TRAPPC10 NLRP2B ANKRD29 UVRAG TMEM214 ZFPM1 TMEM150A DDX39A FAM228B TMEM123 MRPL15 CTNND1 KLHL7 HRK ATAD1 HS6ST2 PLAC8L1 SPINDOC PAXX NOTCH2 BRINP3 ABAT BMP1 RTL6 CAMLG RAB26 TMEM216 DDX3X ROMO1 EGFL7 MYRIP CLN8 TMEM64 PIM3 HLTF ASB16 VBP1 SLC25A28 MAZ ARF4 MTOR DOCK7 HEG1 LPCAT3 PTPRB ARMH3 KCNIP1 CCSER1 KCTD16 RAB18 EPS8 XRCC4 ZNF394 HGFAC TRMT112 IER2 RPL35 CNOT1 KHDRBS1 KCND2 IARS1 AFF1 KANK2 GPHRB ANO6 RGS7BP NCKAP5L BNIP3 SALL2 USP9X GSTO1 TMA7 SOHLH1 SEL1L NDUFB1 ZMYM4 PPARA NDUFS3 ZDHHC18 CD109 RPL27 LGR4 GATD1 ASTN1 NKRF FSTL1 NAP1L4 FBF1 FAM91A1 TGOLN2 AGAP3 KAT8 NSF TPP1 BRD3 CGNL1 PDGFRB ABCB1 MRPL33 GSTCD PCDHA11 TRIP12 S100A13 SASH1 PIGK MRNIP SLCO4C1 MOSMO RPE MAP1A CHL1 RPLP0 LHFPL6 PLEKHA7 CLSTN2 MYORG GIT1 CLDN15 HTR4 FRMD6 GASK1A BEX1 LAMA2 TMEM120A CACNG2 SH3GL1 SRP54 MAP2 SMARCC2 NLGN4X SLC15A2 PCNX2 GTF2B FBLN2 IL33 KLHL9 ATP5MJ RFX5 CCDC34 SULT1C4 IFNA21 ASPH NR2C2 INO80E GBP1 FAM229A MSL1 YAP1 C1orf35 SHANK2 GHITM COMMD5 NARS1 LCMT1 PDP1 NME7 SETD7 SDC2 PPT1 TGIF1 DPP9 KPNA2 SLCO2B1 SCRN3 EIF4G1 PLRG1 DLAT SLC25A46 PPM1E ATP5PB SRA1 LEO1 WASF3 LRP10 RANBP3L CTNNB1 STK11 CRBN ARRB1 RXYLT1 GNA13 SLC6A5 YME1L1 SEMA3E AZIN1 PYROXD1 UBE2M RALGPS1 TEKT1 ACTN4 SRF RNF220 HEXIM2 RPL27A RNF182 ALG8 LANCL1 RFTN2 RBMX2 ERAP1 DVL1 HNRNPK SGPP2 RGP1 ARHGAP20 TRPV1 RTN1 CFAP418 OXR1 RRM1 MAL2 ZCCHC17 IGFBP5 B3GALNT1 RGL2 MED19 ADGRV1 ATXN10 TEX29 ZMYND19 PXK NTRK2 MIER2 FN1 MRPL13 TET2 SCNM1 WWC1 HDLBP NHLRC2 DAG1 BRD10 FURIN FSD1 PRUNE2 CIB1 GFM1 DPP8 LRP1 XRCC5 FKBP15 PSD2 CXCR6 RNPEP IL1RAPL2 IL1RAP WDR17 ABCF1 CHST12 UGP2 NEUROD6 PCDH18 KIF5A DARS2 EP300 TAF9B RAPGEF4 FIP1L1 PHC3 PDE4B ECM2 RPS27 UBQLN1 ELAVL3 ME1 MERTK ARID1A PTCH1 NACC2 TPRN CSGALNACT1 ADO CCNT1 AGGF1 NR1D2 NDUFS4 CEP76 ZBTB17 PELI2 SNRNP27 MIIP DENND11 ALKBH2 COPS8 CARMIL2 OMG KCNA3 SCRN1 UBE2H BPTF GABRG2 ORC3 PEX19 DENND1C SLC30A1 CRTC2 ITGB8 YEATS4 BORCS8 FTO NDUFA1 MAML2 TBC1D5 TMEM106B BLTP1 PTPRT PSMD12 GABRG3 UQCRC2 EIF4G2 APP MYO18A MAF1 FASTKD2 ELOF1 SURF2 PRKCA RPLP2 GPAM BOLA2B CKAP2 HERC3 RAB39A REEP6 PCDHAC1 HLA-E SLC41A1 PDZRN4 DLG5 TSPYL4 CCNL2 TNS3 GPR75 VDAC1 NTN3 IFNAR1 AP1G1 TOR1AIP1 KIFBP PPIA RCN2 TLR4 EEF1D ZFYVE19 RNF208 DOCK2 NBR1 FRMPD3 RPS19 RACK1 CUL5 MTX3 NKIRAS1 DIRAS2 USP6NL NIM1K EGFR SH3D19 EIF3B ECHDC2 HACD3 ZBTB38 F10 ANKRD18B PPIB ADCY8 KCND3 SUPV3L1 SERPINI1 SEMA3D UQCRFS1 STRN DOCK9 CDK12 SHC3 VAT1L LTO1 ID2 ARHGAP21 CHRM4 UQCC2 CPNE1 POT1 LIFR PDS5B ABCD2 S1PR3 WARS2 KCNJ6 SERINC1 PAQR8 HCFC1R1 TRUB1 BRMS1 HTR1F SSNA1 PCDHGA11 ZFP1 SNPH PRDM10 SELENBP1 WLS GNS MAP1B AXL PTPRZ1 TPI1 NUP133 APLP2 CTDNEP1 ANKFY1 ZNF597 PUS1 GJA1 UNC13C NUP98 PGK1 NDUFA3 ADCYAP1R1 SCG3 CAPN15 STARD10 PRPF38B ELF1 PINLYP SIK2 PSENEN KCNA2 GPRC5B ENDOD1 ISY1 MTMR3 ZNF768 ACTR2 DIO1 RIN2 MCC ERH CHMP2B LDHB BICRAL RPL8 MASP1 ZFP92 GMNC SYT11 B3GAT3 RELL1 CBX5 STAC3 NOC2L ESRRG PLCXD2 ASXL1 PCDHGC3 GDI2 ZNF444 PLSCR4 RTL8A TXNDC11 MRPL27 CAPN2 TAGLN3 SAP30BP CCDC120 CLCC1 LAMTOR4 PEAK1 PJA2 TAF10 TMEM237 PFDN2 CUL4B ATG16L2 SCAND3 GPR107 ACTMAP PIK3C2B NEFH MMUT AHNAK PLPP3 ADGRA3 OTOGL ZNF675 COX6B1 MGAT4B MAFK PEX5 SPECC1 ANKRD11 IGF2R ADRA1A ZNF688 CMTM4 HUWE1 HRH2 NFKBID PSMC2 TIMP3 CDKL2 BTBD1 NAB1 KCNMB4 SSH3 PCSK1 PRKAR1A LAMC1 ACAT1 IFT81 NCOR1 CKAP5 RYR3 WRAP53 DGAT1 NSD1 PPME1 TOX CDH11 SERF2 ANTXR1 GABARAP WDFY3 ZNF287 ABCE1 PRTG ABCA1 EFCAB14 KHDRBS3 WEE1 ENTR1 ZNF423 PAK1 NBN ATP6AP2 PIP4K2C SLFN11 GPAT4 STAT3 DOCK3 CDC42EP4 FXYD7 CSF3R BRAF DVL3 TCOF1 GLIS3 AMOT KIRREL1 COPG2 SYNJ1 AGPAT3 KLF3 VPS37B NRG1 ANXA5 RGL1 ENHO SLC35F1 JAK1 GRIK4 SFT2D2 NSMF SEC24B GADD45GIP1 GOLIM4 ADD3 PARP1 FAM50A GOLGA4 RREB1 MACF1 PCDHGA10 TMEM135 SMG9 SNX19 DNAJC13

Column: Table_4.XLSX-changes-gene2_1
Caption: 50 partners; and (2) to be differentially expressed in AD (p < 0.01, see **Table S4**)  The differentially expressed genes in AD patients  Click here for additional data file
Genes (660): COBLL1 EIF2B4 GABRG3 PPP3CA TIMP2 ZFHX3 SLC16A10 GPC4 ANTXR1 RPL13A TREH GLG1 ZNF821 ACSBG1 ATP11B RBSN AHNAK GADD45GIP1 KIF3C VTA1 UNC79 KDM3A SYNPO2 HCFC1R1 PPP2R2C EIF4H ADGRF5 GNB1 MEGF9 ENTR1 RIMS1 YY1 SRCAP RIN2 PDGFRB PIAS4 WWC1 CSK RPL18 COX16 ARSB EIF4G1 FBXO21 SUCLA2 FN1 RTN3 MOXD1 KCNA1 ATP11A NACC2 FIP1L1 MRPS35 CAPS SNTG1 GLS TRPM3 IMMT NME7 PSMD10 WDR12 CCNB1IP1 RAB26 TBL1X ALG8 CAP2 GMNC POP5 RALBP1 FBXO2 KRAS CABP4 RAD23B NOTCH2 LEPROTL1 METTL16 AKAP6 ANKMY2 UTP3 COX7A2L SOS1 APBA3 SERGEF POLR3H BLTP2 PRRC2C MOAP1 DYNC1I1 CDC14A SLC12A4 ARHGAP17 NAB1 ACTR2 CD83 GNA12 HDLBP SLMAP SETD7 BOD1L1 ALAS1 ANXA9 NEFH TMTC1 WASF3 NELL1 DCBLD1 GUCY1A1 RAPGEF2 ST6GAL1 ZFAND3 SPECC1 GASK1B CDH20 CCDC85A EPHB6 YAP1 APLP2 RNF34 ZNF394 PRAM1 IFNAR1 UQCRC2 RANBP3 SNX25 DOCK7 SALL2 DLD TPI1 NOVA1 SLC6A7 CDH11 ERG28 UTP18 SLC51B SERINC1 CHRDL1 FLRT3 FKBP15 GLI3 TGFBR2 NDNF RGL1 EP300 TSPAN6 PID1 RNF10 SNX1 TMCO6 KIF11 TFG SLC25A14 SERBP1 CHDH CHL1 VAT1 ZNF641 DIRAS2 RRAGB IFNA21 NT5C1A OMG CORO1C APP EIF4EBP2 VDAC1 AP3S2 SHC3 PLEKHA7 PFDN2 ADCY8 LTBP1 NCALD FRMD6 PTPRB MAP1B GLB1L3 CNTN1 BOLA2B CDH18 DCN ENO2 INPP5K SKP1 DNAJC13 DHRS7 TBC1D22B NAGK CGNL1 SAMD12 CCDC134 MRNIP CXCR6 GLCCI1 MAP2 KLF7 SCRN1 TRPC4 HSPB8 DGUOK MRPL3 SH3D19 EVC VBP1 CLSTN2 KHDRBS3 PTGR1 ITFG1 KLHL1 ZC3H8 JPT1 PITHD1 TM2D2 AXIN2 TXNDC11 ANKS1A UTP25 ITPKB IST1 ZFP92 STAU2 DLG5 HEPH LRP6 FAM168A RNF175 SYT11 ATG16L1 ABHD14B ELMOD3 ACSL3 CTNNB1 METRN HIPK1 EIF4B WWC3 CLPX CDK12 C6orf62 HUWE1 CREBBP RDH5 NDUFA1 TLN1 RAB5A GRAMD1A STAM SLC1A3 RALYL NFYA ITCH MKRN2 RGP1 STAT1 GLP1R ARHGAP31 FTL ABCB1 SLITRK4 CCND2 KLHL7 ZFP36L1 ZXDC DIO1 STK11 NAP1L4 DMXL2 SGPP2 ORC4 NTN1 DNAJC1 RBMX2 SLC22A9 SCG5 CBL CLTC DPM1 TDO2 DVL1 PCDH11X HSPA8 MRPS15 SMPX SLC25A40 RAN BNIP3 ABCE1 PPP2CA MATN3 ROMO1 ZNF532 PHF1 ATP5MJ PDS5B HCN1 EPDR1 HDAC8 HEXIM2 G3BP2 PIK3C2B MFAP3 STAMBPL1 TRPC5 DDR2 ZNF423 GDAP1L1 MRPL35 FRMPD2 SLC35F1 ENKD1 CLDN18 TFB2M ACTR6 TEX29 GGCX PEBP1 RPS6KA1 HMGCS1 NLGN4X FBLN1 CHRM4 PGAM1 NHSL1 SCNM1 CBX5 POLA2 FAT1 COPS4 GRIA2 MMP14 PSMD4 CSGALNACT1 BCKDHB UNC119B PPARA TMEM33 PTPN21 SLC1A2 RBM6 CLGN MRTO4 CARS2 MATR3 UBIAD1 CDH10 RREB1 SORD THRA ARHGAP20 C18orf21 GLMN DNAJC6 SLITRK3 PCMT1 ENPP5 TNS1 KIF2A AMOT DDX10 ZMYND10 NUDCD1 FLI1 CLVS1 ZMAT5 DAZAP1 TMEM178A SLC25A39 DNAJB9 LRP1 DUSP16 EIF3A NPFFR2 BEX1 CLTB TMED10 CPEB3 ADCYAP1R1 SYNJ1 STAT3 TIMP3 OXCT1 RNF19A NFE2L1 ASNS SLC25A5 CYB5R3 NSRP1 VPS41 GCK ACSBG2 LPIN2 AZI2 LAMB2 CBLL1 KDM3B ARHGEF10L CC2D1B SCG3 SYT2 TAF11 KDELR1 LPCAT3 FRMPD3 EIF4G2 NSF RPL36 VPS29 SCRN3 CD81 PRUNE2 GPAT4 CASP6 SNRNP27 CYP20A1 GABRA3 RASSF3 HHAT NOP58 RAPGEF4 GNS CIRSR DIDO1 EZR DCTN6 OBI1 SLIRP CCDC47 EEF1D PTPRZ1 EBP YIPF4 MAP1A KCNMB4 RASL11B SLC16A2 HS3ST1 PRNP UTRN ASTN1 KCTD9 ABITRAM EDF1 POLR3B FAAH2 EIF2S1 VAT1L AP2S1 SEMA3E TAGLN3 RNF213 SERPINI1 DNMT1 ANGEL1 ADD1 GIT1 ATP10D MICU1 TANC1 SLC27A6 ST8SIA3 NCOA3 CTNND2 SLC30A9 CUL2 ADCY2 SS18L1 CPT1A ZHX3 BTBD8 FYN SLC4A4 RFXANK DYNC1LI1 SUPV3L1 BEX3 EIF3B USP6NL RTN1 ARID1B GRM8 TNR NOTCH1 TMEM219 CHD8 COQ3 SNX19 ARMH3 PIK3C2A CELF4 MYH9 TANGO6 XK AP1S1 IMMP1L INPP5D CALY TET2 VPS37B FUNDC1 STRAP RHBDL1 ZCWPW1 NDUFB1 PAFAH1B1 MASP1 IGF2R KCNJ6 CERK CDC42EP4 PON2 EPB41L3 TGOLN2 DHRS12 CLTA SLC35F3 LEMD2 BEND5 VCAN UNC13C DAP CTNNA1 PNPO ZC3H13 WDR47 COX5A KCNJ3 SEMA3D CLCC1 NOP53 C1orf21 PAK1 ASXL2 ID2 MRPL27 GCN1 MBTPS2 ERMP1 YWHAZ CIART SLCO2B1 NPNT AMPH NKD1 PARP4 AK1 KLHL12 CST3 GPR107 CRB2 TRAPPC10 COX6B1 NRCAM FGD5 HNMT OXR1 HS6ST3 FCGRT SLC7A1 DOCK3 ORC6 DOCK9 WWTR1 TPRN SIK2 GLRB FGFR3 PFKFB3 SS18L2 GSTO1 ATXN10 BRINP3 HMCN1 PRKCE PKN1 WASF2 ARID1A MTMR7 PRKACB WDR37 CNTNAP2 PIP4K2C PPT1 PDHX PAIP2 ATAD1 FSD1 CYBRD1 ANKFY1 NAPG HRH2 UBE2M ARFGEF2 KLF6 ARPC5L JUND JAK1 FAM91A1 CHMP5 CSDE1 MAP2K3 CUTC CDC25B PEX3 LAMC1 ADRA1A MYH3 ASXL1 GPR108 CSF3R TGFB2 DDX17 PRTG BCL7C ATP1A2 TTC9 PDCD10 PRKCA WDR44 SPG21 OLFM3 RFX5 AP5M1 FGF9 NDUFAF5 NDUFS1 BAZ2B ATP5PB GPR75 ETNK1 RBL2 ANTKMT TTC39C CBY1 CDS2 ATG16L2 SPARCL1 TEP1 CDC73 GABRG2 MTMR3 RELCH RPS8 ARF5 NNT TNC ECHDC2 ATP6V1E1 ITGB5 ARRDC2 NDUFB8 BMP7 PROKR2 BAZ1B ZNF410 ME1 PCNX2 VPS50 BTBD3 PGK1 AMOTL1 MARK3 CTNND1

Column: Table_3.XLSX-S3_AD_genes-The_Alzheimer_s_Disease_related_genes_collected_by_text_mining_to_the_published_reports
Caption: found that 479 of them were predicted with at least one dysregulated partner (see **Table S3**)  The Alzheimer's disease related genes collected by text mining to the published works  Click here for additional data file
Genes (838): STX2 EXOC4 PLCB2 CHRM2 PDE3A TGM2 DLST EPC2 CXCR4 VSNL1 GABRA2 PIK3R1 DYSF SCN1A KRT28 ALMS1 PPP3R1 ZNF263 NUDT11 BZW2 APBA1 SPTLC1 GABRE CA1 CHAT ELANE GLRX JCAD CES1 ATP6V0E1 TFF1 MTRR CFB AIF1 IL1B NCSTN NR1H2 SLC24A4 PDE7B RFC3 COX7B GRM4 ALDOC CACNA1G OGDH CNTN2 MAPT PLTP LUZP2 DCHS2 DMXL1 UTS2B ESR1 SAP30L SLC4A8 CHL1 PHYHD1 OBI1 ADRA1A GAS7 HLA-DRB5 APOC2 LSS TGFBR2 TXN GRIN3A FEM1A ZCWPW1 TACR2 CSMD1 CASP2 GDI1 METAP2 PTK2B PRNP CST3 DCP1B SLC5A7 HSD17B10 APOC1 TYRP1 DOK5 ZNF320 SPAG5 KIAA1217 SP6 HSPA5 CAMK2A NQO1 PRKCB GABRA5 MTNR1B UBXN4 UBA52 SMPD1 AKT1S1 ATP6V0A2 AR RNF146 GABRA4 LPA PRKACA ADNP ALOX5 SLC1A3 HIF1A OPA1 RAN CIZ1 MRPL10 TRIP4 NOS3 DAPK1 SLC30A3 SH2D3C ALPK3 LRPAP1 BMP6 UTP11 NECTIN2 LONP1 RHOA MT-CO2 DRD3 NDRG2 ICAM1 CHRM4 HECTD2 GMFB CLU NFIA PPARA ZFAND2B GRM8 PLAT KCNV2 GRM1 YWHAB ST8SIA1 WWOX SNCA NTRK2 CNTNAP2 HTR2C RXRB STOX1 SIRT1 MYOCD PLXDC2 MTR ADAP1 LRAT LRP6 TAPBPL SLC4A1AP GRM2 CCDC50 SORBS3 TP73 C3 LRRTM3 REG1B ADAMTS2 MAOA LLGL1 APBB2 LIMS2 MMP1 PPTC7 TGM1 PROKR2 AQP1 PIEZO1 SIGMAR1 MCM3 DPYSL2 ATXN7L1 HP TP53 KCTD1 GOLM1 LEMD2 APOBEC1 LRRC20 PHKG1 ECSIT CYCS FCGR2B CELF2 HS3ST1 PRKN RABEP1 COL25A1 TOMM40 ADRB3 CSF2 ADRA1B AP2A2 NIPSNAP2 MAN2A1 OPRL1 RTN4R STK11 CNR1 ADRA2A HTT MT-ND1 GBA1 SLC2A1 SRF GABRG1 XAB2 MAPK9 SNCB RD3 RELN GABRA6 TPH1 PGAM1 GAD1 FDPS TNF HPCAL1 C9orf72 CR1 AIFM1 APOBEC3G RTN3 DPP6 DPPA2 RIN3 ESR2 DLGAP2 RUMY1 GABRD PRKCE NUMBL TTR CKB NAT8 GSK3B GSK3A ARHGAP20 GRIN3B CLMN PAX2 MMEL1 PIN1 CASP3 ADAM17 CADPS2 HECW1 CA4 TTLL7 FABP3 C9 SOD2 MPZL1 GSAP ARC CEACAM16 OLR1 TAGLN3 ALDH18A1 MAMLD1 VDR TAGLN SUCLA2 ADAM7 SOAT1 PTGS2 SLC2A9 ADAMTS20 DRP2 SRPX SORL1 CSNK1E HTRA1 PLEKHG1 HSD11B1 TMEM59 CCL2 SYP MAT2A NPC1 FAS VDAC1 CDK5 HOXD13 PLVAP ATAD2 BCL2L11 EIF2AK3 HDAC9 TXNL4A PALM2AKAP2 APOE BLVRA AFF1 IGSF8 ITM2B EPHA1 EBP STK24 GALP SDC2 RUMY2 CYP7B1 GABRB3 GOLGA6L2 TFCP2 CTNNA2 STK32B MOBP HMOX1 NEDD9 TBC1D8 SPON1 DNAH1 CHRM3 PTPA HSPG2 STIP1 ATCAY NAE1 HTR1A A2M ALDH2 TF ADRA2B HMGCR HIPK2 PDSS1 IREB2 CASP8 SNRNP35 DRD4 CD2AP SEC11C MEF2C PRND XIAP TSPO KIF2A SLC7A2 TTBK2 NFIB PDE3B RNFT2 MTHFD1L DYRK1A APCS LIPA DOCK3 PAXIP1 NOTCH4 LIPC ETS2 OGG1 CD33 MTPAP FCGR1A GGA3 CXCL10 RFTN1 ZSWIM8 IDE OSBPL10 KRT9 NAV1 VLDLR PMPCB DNM1 CNN1 GABRB2 GRM7 AGT NTRK3 MGAT3 CLTB BECN1 BGN TCN1 ABAT NGF AGO2 ACE TARDBP RPS23 PPIL2 CDKN2A DLG4 ECE1 OSBPL7 COPS5 PAK3 BCAS3 CDK5R1 PDGFB IL12B GRIN2C MAPK1 CHMP2B CETP INSR ADAM12 ZNF592 BCL2 TUBA8 LDLR HBG2 NACA2 GRIN2A KCNIP3 NUAK1 MT3 TLR4 TRPC4AP TREML2 NDUFA5 SMAD4 C5 SLC6A3 FLAD1 STX8 C12orf75 SERPINA3 IPO9 PLPP4 CCPG1 SLCO2A1 SRPK2 BACE2 TUBB3 ZNF224 APOA1 SLC30A4 DRD2 PLD3 EIF2AK2 APLP2 WASF1 MMP12 APOA4 CUX1 EFNA5 SELENOP ARMS2 PCSK7 PAK1 XPNPEP1 PPP5C COX10 GRIN2D ANKRD55 PHF1 PLG VEGFA GC TTBK1 BICC1 SET SLC6A4 ENO1 OAS1 CPNE4 NTF4 ANKS1B FRMD4A ADAM9 CASS4 NCKAP1 MEGF10 INS CYP46A1 ADRA1D SLC6A2 CCDC134 HTR7 APP ATP7A PICALM PCED1B SLC6A6 MALRD1 RASSF4 SH3PXD2A SLC28A1 UBQLN1 ARID1B TMEFF2 GMPS GRIN2B ECHDC3 MAPK8IP1 STAT3 SLC14A1 NOS1 PPP1R3B MPO SREBF2 SLC30A6 BLMH CALHM1 GAB2 SLC18A3 CIB1 UBE2L3 HTR2B CTNNA3 PRKCA SCD NDUFB8 MASP1 DRD5 THOP1 TFAM RER1 LRP1 SORCS1 FCGR2A KALRN DOCK2 CNR2 GFAP PSMC5 MARK1 CCL16 ADRA2C APLP1 ATP8A1 PACSIN1 ATM PPARG PCDH11X ADRB2 ARL16 S100A7 PRKAR2B ALDH5A1 TNFAIP1 MME CHRNA4 MT-CO3 PITPNC1 GAD2 VSIR GPRASP3 RRAS2 SGCA CHRNB2 SLC2A3 ACTB CHRM5 EIF2B2 RCAN1 QPCT H1-2 ECE2 GPANK1 VAT1L MS4A6A PSEN2 MAPK10 CD36 GABRA1 BACE1 HRK CANX GRM6 CAPN1 PAEP EXOC3L2 ADAM10 PSEN1 APBB3 PCK1 GRN HACD1 MEOX2 PCNA MS4A6E MTHFR SLC9A9 ENPP6 MT-CO1 MCIDAS APOC3 GLIS3 SPTLC2 NCAPD2 BRCA2 PLA2G2A ITPKA APH1B SLC2A2 FPR2 DOP1B SREK1IP1 FCGR2C RPS3A VEGFB SPTBN5 POLB SST TMEM147 MS4A4A MTNR1A GRM5 ARL5B DIP2C DNMBP BSG ITPKB EID1 SOD1 NR3C1 ITGA6 GABRP RIMBP2 PENK MAPK8 LPIN1 PPIA FHL5 ST18 BCL3 ACHE ITGA1 ADGRL1 DRD1 APOA2 RNASE13 ADAMTS9 CDK2 NCR2 SERPINI1 EFR3A APH1A GAPDH ADRB1 AGER CYP39A1 SDHAF3 IDO1 APBB1 SCG5 RPS6KB1 SLC1A2 PGBD1 DNAJC12 GABRB1 PON1 CASP6 UBB HTR3A SPATA31D3 TIMP3 ADGRL2 SPTBN4 CDK5R2 CRADD CALHM3 BIN1 TNK1 HMGA1 ARHGAP45 MMP3 TSPAN13 C1QB ABI1 THY1 TYROBP SERPINA1 HFE FRMD6 TEX35 CTSD SQSTM1 COLQ KLC1 WWC1 MAGEB16 MYO16 AKAP4 PITRM1 VPS13B PEBP1 MSRA GRIN1 CASP4 PPIF NGFR BPTF PLAU NEFH PSAP CAMK4 C20orf203 MS4A4E APBA2 PPP1R10 HTR6 DBN1 SLC2A14 FIS1 TM2D1 RELA IL6 SYNJ1 GSTO2 ABCA1 TREM2 MAP2K4 KLK1 MARK4 BCAM HRH1 GAPDHS LPL ABCA7 PCDH11Y SREBF1 PARVB GABRG2 RCC1 DISC1 XPNPEP2 PDK1 CTSS POLN IL1A CLSTN1 ANP32B ABCB7 MVP PTEN GSTO1 RANBP9 CYP11A1 KCNC4 KIF11 CH25H UCHL1 DNM1L SLC9A1 BCHE EPHA4 CHRFAM7A GLG1 TUBB CAMK2N1 BDNF PCNX1 PON2 FBXO2 PTPN5 SYVN1 INPP5D GPC6 DICER1 TGFB1 SLC30A1 MOGAT3 APBA3 FERMT2 NEDD4 HLA-DRB1 ANO4 AMPH CTSB DHCR24 ABCA2 ITGA7 NKAIN2 PRKACB NAIP ASAH2B NOS2 MAOB KRT1 FMN2 CXCL12 ALB TMED10 CHMP5 REG1A MLN LRP3 CALB1 SCARB1 MPP7 ACTA2 ELMO1 PAWR CDON APOC4 CYP3A4 NRGN PFDN2 IL6R PRKAR2A SASH1 GRM3 C1D TGM6 EDIL3 UQCR10 PSENEN CFAP45 APOD YWHAZ CALHM2 HTR2A ADD3 CD14 IGF1 PSMA1 LRP8 NFATC4 TSHZ1 GABRA3 SORT1 IDH1 STUB1 NOC2L TIMP1 DDR1 NTRK1 CHRNA7 MAP1B KLK6 STH CCL18 CRP GABRG3 CRIPTO CHRM1

Column: Table_3.XLSX-S3_AD_genes-Unnamed_2
Genes (275): ALOX5 SELENOP GSAP RFC3 CANX C9orf72 CSNK1E DLST QPCT SORT1 HRK NCKAP1 EPC2 PPP3R1 NUDT11 GAD2 IL6R PRKCA ENPP6 CTSS PMPCB SLC30A3 TIMP1 GABRA2 CHRNB2 TREM2 KLC1 GBA1 ECE1 SLC4A1AP ZNF592 APOA1 SCARB1 ALMS1 TFAM PCSK7 EFNA5 ICAM1 LLGL1 HTR2C BMP6 MASP1 UBA52 ATCAY SPTLC1 NECTIN2 FRMD4A APH1B GLIS3 CDK5R2 LPL CALHM2 TSHZ1 CAMK2N1 RNFT2 DDR1 CALB1 JCAD LRAT ENO1 ABCA2 SST UBE2L3 GRIN3A HSPA5 TTBK2 PIN1 OPA1 HDAC9 PLD3 ADAM10 CASP2 NDRG2 EPHA4 RABEP1 XIAP CTSB ANP32B H1-2 AGER OLR1 ADRA1B APOD NPC1 FCGR1A CAMK2A DNAJC12 TACR2 MEGF10 TMEFF2 MTHFR EXOC4 GDI1 DHCR24 MPP7 IL1A NFIB DCHS2 HPCAL1 PTK2B MPZL1 RASSF4 ADAM12 OPRL1 HTR6 ARHGAP45 SNCB NOS2 BCL2 PLCB2 FLAD1 SPTLC2 KIAA1217 DNM1L NKAIN2 SLC14A1 AR KIF2A CFB OSBPL10 GABRA6 ALDH5A1 GOLM1 HS3ST1 MAN2A1 PAK3 TMEM59 CLMN PRKCB IGF1 CALHM1 MYO16 LSS GRM3 TAPBPL SYVN1 TUBB CADPS2 PHKG1 PRKAR2A TGM2 EIF2AK2 NAV1 OBI1 CASP3 FAS ADNP CDK5R1 RXRB CYCS UBB HTRA1 PPIL2 ZSWIM8 CACNA1G ITM2B ANKRD55 ECSIT CCDC50 THY1 PDE3A DICER1 TRPC4AP COLQ KALRN CD2AP GGA3 SRPK2 INSR TP53 VEGFB LPIN1 CYP7B1 GAS7 HIPK2 PDK1 GABRA5 BGN DMXL1 BLMH ELMO1 EIF2B2 SLC30A6 BCAM HECTD2 CIB1 C1D PRKAR2B RANBP9 LRPAP1 SNCA VPS13B MGAT3 METAP2 ABCB7 DOK5 PTPN5 DNAH1 TM2D1 ADRA2A HTR3A DRD1 PAWR ACHE DRP2 SLC9A9 CRADD RELA HSD11B1 CXCL12 HSPG2 BZW2 SREBF1 SLC2A2 APOE CST3 TMEM147 PLTP DOCK2 NEDD9 HTR1A TP73 ATP7A ACTB MAPK8 PLXDC2 OSBPL7 CNTN2 ZNF263 BIN1 GRM1 SIGMAR1 NAE1 POLN YWHAZ MAP2K4 GLRX NEDD4 GRM6 GRM2 NDUFA5 DISC1 SMPD1 ADAMTS2 TUBB3 ESR1 IGSF8 KIF11 STH DYRK1A TGM1 BDNF DNMBP NUAK1 MEF2C CHRNA7 WWOX MAOB BLVRA TSPO GAD1 PAXIP1 SMAD4 ITPKB STX8 VLDLR PIEZO1 DLG4 TYRP1 CASS4 CHRM3 SLC30A4 COX10 TTBK1 ASAH2B
